Paper: PMC10829883
Source: Rummagene, which extracts columns of genes from supplementary tables. Genes are given as human symbols even where the study used another organism, and not in the table's order.

Column: mmc1.pdf-2-Gene_name
Genes (7): CXCL8 GAPDH IL10 IL12B IL13 IL4 TGFB1
